Paper: PMC9168173
Gene lists read by software from the paper's tables and supplementary files (Rummagene). Names were converted to human gene symbols, whatever the organism studied; row order is not kept.

Column: main.nxml--Biomarker
Caption: cases, suboptimal sensitivity have led to damage markers being used mainly for research purposes. **Table 1**  Characteristics of acute kidney injury biomarkersTIMP-2IGFBP7NGALKIM-1L-FABPCCL14Dickkopf-3Cystatin CProenkephalin A
Genes (5): CCL14 HAVCR1 FABP1 IGFBP7 LCN2
